Gene lists read by software from the paper's tables and supplementary files (Rummagene). Names were converted to human gene symbols, whatever the organism studied; row order is not kept.

Genes (8): ATP5PF, F10, F2, F3, F5, F7, F8, F9
Column: PNT-7-304.nxml--Unnamed_0
Caption: **1**  The characteristics of folic acid-loaded nanoemulsion with various compositions of oil-surfactant-cosurfactantF1F2F3F4F5F6F7F8F9F10

Paper: PMC6967134
